Gene lists read by software from the paper's tables and supplementary files (Rummagene). Names were converted to human gene symbols, whatever the organism studied; row order is not kept.

Genes (20): ALDH1A1 ARID5B CNTN3 DCN DKK1 EMP1 GBP3 IL1R1 KRTAP1-5 LRRC15 LUM MAB21L1 MMP1 NFIX NNMT NR2F2 NRN1 PSG5 PTX3 SNAI2
Column: mmc2.xlsx-S2_Fibroblast_genes-ensembl; mmc2.xlsx-S2_Fibroblast_genes-external_gene_x
Caption: S2-fibroblastgenes.csv

Genes (130): ACRBP ACTA1 ACTC1 ACTN2 ADCY1 ADGRB1 ANK3 ARHGEF26 ARK2C ATP8A2 B4GALT6 BCL11B BMP7 CDH1 CDH26 CDH3 CDH7 CDH8 CDHR1 CHODL CHRNA3 CHRNA7 CLDN3 CNMD CNTN4 CNTNAP2 COBL COL23A1 COL25A1 CPNE9 CTNNA2 CTNND2 CUX2 DCX DOK5 DPYSL5 EFNA2 EFNA3 EMX1 EPHA1 EPHA6 EPHA8 EPHB1 FEZF1 FGD3 FGD5 FGF8 FGFR2 FOXB1 FSTL4 GBX2 GFRA2 GPM6A GRB7 GRHL2 GRIN1 HPN HRH2 IGSF9 KDR KEL KIF5C LAMC3 LINGO1 LRP2 MATN4 MERTK MYBPC2 MYO7A NCAM1 NEB NEBL NFIB NGEF NODAL NRK NRN1L NRTN NRXN1 NRXN3 NTRK3 OLFM1 P2RY1 PACSIN1 PARD6B PLA2G3 PPP1R9A PRDM14 PREX2 PRKCQ PTPN6 PTPRD PTPRZ1 RAB25 RAP1GAP RASAL1 RHOH RHOV RND1 SEMA3E SEMA3G SEMA6B SHANK2 SLIT1 SLITRK3 SLITRK4 SLITRK5 SPTB SPTBN5 ST14 SYT17 SYT2 SYT4 TACSTD2 TCAP TFCP2L1 TMEM108 TNNT2 UGT8 UNC13A UNC13D UNC5A UNC5C UNC5D VANGL2 VIL1 VSIG1 VWA2 XK ZSWIM5
Column: mmc20.csv--ensembl; mmc20.csv--external_gene_x
Caption: S20_cell_morphlogy_activatome.csv

Genes (422): ABCA1 ABCA10 ABCA8 ABCA9 ABCC6 ADAM10 ADAMTS5 ADD1 ADH1B ADRB2 AFF4 AKAP6 ALCAM ALKBH3 ANKRD53 ANO10 APBB3 APMAP AQP11 AREG ARHGAP10 ARHGAP23 ARHGEF25 ARMCX1 ARRB1 ARSB ARSG ARSL ASB9 ASPN B3GALNT1 B3GNT8 BAHCC1 BAIAP2 BCO2 BCORL1 BIRC3 BOC BTG2 C19orf85 C1orf74 C20orf96 C21orf58 C3orf52 C8orf88 CABCOCO1 CAMK2A CARD16 CASP10 CATSPER1 CCDC125 CCDC142 CCDC170 CCDC68 CCL28 CCT6B CD14 CD36 CDADC1 CDNF CDX1 CFAP20DC CFAP57 CFAP70 CFI CH25H CHRM2 CISD3 CLIC3 CLSTN3 CLUL1 CMTM3 CNKSR3 CNOT12 CORIN CORO1C COXFA4L2 CRABP2 CRPPA CTSF CXCL8 CYB561D2 DACH1 DAD1 DCC DCUN1D3 DDHD2 DGKI DHX32 DIRAS3 DLX2 DMGDH DMWD DNAH10 DNAI4 DNAJA4 DNAJC15 DNAJC3 DOCK7 DPM3 DUSP28 DUSP4 DYRK1B ECM2 EDN1 EFCAB13 EFCAB14 EID2B EID3 ELAPOR1 ELL ELL2 EMC1 EMC3 EMC7 EMP2 EMX2 EPHA4 EPHA5 EPHB3 ESPNL ESYT1 ETS1 EVI2A EXOG EYA1 F3 FAIM2 FAM13B FAM156B FAM187A FAM24B FAM89A FAT4 FCRLA FDXR FHL2 FHOD3 FIBCD1 FJX1 FLRT3 FMO5 FOLR3 FOXC1 FOXE1 FOXO3 FRMD4A FRMD8 FST FYTTD1 FZD6 GAA GALNT4 GAMT GANAB GARIN1A GAS1 GATA2 GATD3 GBP4 GCOM1 GDF7 GGT5 GHR GJC2 GLDN GLG1 GLIPR2 GNB4 GNG10 GOLGA3 GOLGA8R GPCPD1 GPR155 GPRASP1 GRK4 GSAP GSTM5 GTF2IRD2 H1-2 H2AC6 H3-7 HACD1 HCLS1 HDAC5 HLCS HNMT HOMER3 HOXA3 HOXD13 HPSE2 HR HS3ST3B1 HSF4 HSPB2 HTR1B HTR2B HYCC2 IAH1 IER5L IFT70A IGFBP3 IL13RA2 IL4I1 INSIG2 INSYN2B IP6K3 IRX3 ISY1 IZUMO4 KCNJ2 KLF4 KLF5 KLHDC8B KLHL21 KLHL30 KLHL35 KLHL38 KLHL9 KRABD1 KRT15 KRTAP2-3 LACTB LAMB4 LASP1 LIMS3 LIMS4 LOC102723996 LPP LRP1B LRRC24 LRRC46 LRRN3 LYRM2 LYSMD2 LYSMD3 MAF MAP3K7CL MAP3K8 MAPKAPK2 ME3 MECOM MEIS1 MEIS3 METRN MGMT MMUT MNT MPP3 MPP4 MROH8 MTUS1 MUC20 MYADM MYH15 MYLK4 MYO7B NAALADL1 NAGPA NAV1 NCOA4 NDN NHLRC4 NIM1K NIN NIPA1 NIPSNAP3B NLRP1 NPIPA5 NPR3 NR2F2 NRG1 NRGN NTNG2 NTRK2 NUDT19 OASL OMG OSCP1 OSTM1 PARD3B PAX3 PCDH9 PCDHGA10 PDE11A PDP1 PERP PEX12 PGBD4 PGPEP1 PHKG1 PIH1D2 PLEKHH3 PLGLB2 PLIN2 PLPP4 PNPO POFUT1 POFUT4 POLE4 POLR2J2 POMZP3 PPP1R3G PRDM1 PROS1 PRPH2 PRSS23 PRTFDC1 PSG1 PSG4 PSG9 PTGR1 PTPN13 PWP2 QPCT RAET1G RALGDS RAMP1 RARRES1 RIMBP3 RNF115 RNF227 RNFT1 RSAD2 RSPH9 RTN4RL1 RTP4 RUNX1T1 RUNX3 S100A2 SAMD14 SAR1B SATB2 SBSN SCN9A SDC4 SEC14L2 SEPSECS SERP2 SH2B3 SH3RF1 SHISA5 SLC10A6 SLC14A1 SLC1A7 SLC23A3 SLC25A16 SLC25A34 SLC2A9 SLC30A7 SLC35A2 SLC36A1 SLC39A11 SLC39A4 SLC66A3 SLC6A17 SLFN12 SLITRK6 SMIM3 SPAG1 SPAG8 SRD5A2 ST6GALNAC2 STAT4 SUFU SYCP2 SYNJ2 SYTL3 TBC1D23 TBX15 TEX29 TFAP2C THEM6 THNSL2 TLE4 TMED7 TMEM109 TMEM121 TMEM158 TMEM191B TMEM217 TMEM71 TMEM79 TNFRSF10C TNFSF13B TNFSF18 TNFSF4 TOP6BL TRIM55 TSPYL5 TTPAL TUBB6 TUSC1 USP3 UTY VIT VPS41 WNT2B XPA YAF2 YY2 ZDHHC9 ZEB2 ZFHX4 ZFP3 ZNF230 ZNF266 ZNF283 ZNF410 ZNF439 ZNF467 ZNF487 ZNF503 ZNF521 ZNF540 ZNF546 ZNF596 ZNF662 ZNF70 ZNF736 ZNF75D ZSCAN30
Column: mmc23.csv--ensembl
Caption: Table S23.csv

Genes (425): ABCA1 ABCA10 ABCA8 ABCA9 ABCC6 ACTL10 ADAM10 ADAMTS5 ADD1 ADH1B ADRB2 AFF4 AKAP6 ALCAM ALKBH3 ANKRD53 ANO10 APBB3 APMAP AQP11 AREG ARHGAP10 ARHGAP23 ARHGEF25 ARMCX1 ARRB1 ARSB ARSG ARSL ASB9 ASPN B3GALNT1 B3GNT8 BAHCC1 BAIAP2 BCO2 BCORL1 BIRC3 BOC BTG2 C19orf85 C1orf74 C20orf96 C21orf58 C3orf52 C8orf88 CABCOCO1 CAMK2A CARD16 CASP10 CATSPER1 CCDC125 CCDC142 CCDC170 CCDC68 CCL28 CCT6B CD14 CD36 CDADC1 CDNF CDX1 CFAP20DC CFAP57 CFAP70 CFI CH25H CHRM2 CISD3 CLIC3 CLSTN3 CLUL1 CMTM3 CNKSR3 CNOT12 CORIN CORO1C COXFA4L2 CRABP2 CRPPA CRYZL2P-SEC16B CTSF CXCL8 CYB561D2 DACH1 DAD1 DCC DCUN1D3 DDHD2 DGKI DHX32 DIRAS3 DLX2 DMGDH DMWD DNAH10 DNAI4 DNAJA4 DNAJC15 DNAJC3 DOCK7 DPM3 DUSP28 DUSP4 DYRK1B ECM2 EDN1 EFCAB13 EFCAB14 EID2B EID3 ELAPOR1 ELL ELL2 EMC1 EMC3 EMC7 EMP2 EMX2 EPHA4 EPHA5 EPHB3 ESPNL ESYT1 ETS1 EVI2A EXOG EYA1 F3 FAIM2 FAM13B FAM156B FAM187A FAM24B FAM89A FAT4 FCRLA FDXR FHL2 FHOD3 FIBCD1 FJX1 FLRT3 FMO5 FOLR3 FOXC1 FOXE1 FOXO3 FRMD4A FRMD8 FST FYTTD1 FZD6 GAA GALNT4 GAMT GANAB GARIN1A GAS1 GATA2 GATD3 GBP4 GCOM1 GDF7 GGT5 GHR GJC2 GLDN GLG1 GLIPR2 GNB4 GNG10 GOLGA3 GOLGA8R GPCPD1 GPR155 GPRASP1 GRK4 GSAP GSTM5 GTF2IRD2 H1-2 H2AC6 HACD1 HCLS1 HDAC5 HLCS HNMT HOMER3 HOXA3 HOXD13 HPSE2 HR HS3ST3B1 HSF4 HSPB2 HTR1B HTR2B HYCC2 HYDIN IAH1 IER5L IFT70A IGFBP3 IL13RA2 IL4I1 INSIG2 INSYN2B IP6K3 IRX3 ISY1 IZUMO4 KCNJ2 KLF4 KLF5 KLHDC8B KLHL21 KLHL30 KLHL35 KLHL38 KLHL9 KRABD1 KRT15 KRTAP2-3 LACTB LAMB4 LASP1 LIMS3 LIMS4 LPP LRP1B LRRC24 LRRC46 LRRN3 LYRM2 LYSMD2 LYSMD3 MAF MAP3K7CL MAP3K8 MAPKAPK2 ME3 MECOM MEIS1 MEIS3 METRN MGMT MMUT MNT MPP3 MPP4 MROH8 MTUS1 MUC20 MYADM MYH15 MYLK4 MYO7B NAALADL1 NAGPA NAV1 NCOA4 NDN NHLRC4 NIM1K NIN NIPA1 NIPSNAP3B NLRP1 NPIPA5 NR2F2 NRG1 NRGN NTNG2 NTRK2 NUDT19 OASL OMG OSCP1 OSTM1 PARD3B PAX3 PCDH9 PCDHGA10 PDE11A PDP1 PERP PEX12 PGBD4 PGPEP1 PHKG1 PIH1D2 PLEKHH3 PLGLB2 PLIN2 PLPP4 PNPO POFUT1 POFUT4 POLE4 POLR2J2 POLR2J3 POMZP3 PPP1R3G PRDM1 PROS1 PRPH2 PRSS23 PRTFDC1 PSG1 PSG4 PSG9 PTGR1 PTPN13 PWP2 QPCT RAET1G RALGDS RAMP1 RARRES1 RIMBP3 RNF115 RNF227 RNFT1 RSAD2 RSPH9 RTN4RL1 RTP4 RUNX1T1 RUNX3 S100A2 SAMD14 SAR1B SATB2 SBSN SCN9A SCO2 SDC4 SEC14L2 SEPSECS SERP2 SH2B3 SH3RF1 SHISA5 SLC10A6 SLC14A1 SLC1A7 SLC23A3 SLC25A16 SLC25A34 SLC2A9 SLC30A7 SLC35A2 SLC36A1 SLC39A11 SLC39A4 SLC66A3 SLC6A17 SLFN12 SLITRK6 SMIM3 SPAG1 SPAG8 SRD5A2 ST6GALNAC2 STAT4 SUFU SYCP2 SYNJ2 SYTL3 TAS2R14 TBC1D23 TBX15 TEX29 TFAP2C THEM6 THNSL2 TLE4 TMED7 TMEM109 TMEM121 TMEM158 TMEM191B TMEM217 TMEM71 TMEM79 TNFRSF10C TNFSF13B TNFSF18 TNFSF4 TOP6BL TRIM55 TSPYL5 TTPAL TUBB6 TUSC1 USP3 UTY VIT VPS41 WNT2B XPA YAF2 YY2 ZDHHC9 ZEB2 ZFHX4 ZFP3 ZNF230 ZNF266 ZNF283 ZNF410 ZNF439 ZNF467 ZNF487 ZNF503 ZNF521 ZNF540 ZNF546 ZNF596 ZNF662 ZNF70 ZNF736 ZNF75D ZSCAN30
Column: mmc23.csv--external_gene_x
Caption: Table S23.csv

Genes (19): CD19 CD8A CD8B CDX2 CGB7 EPO HBA1 HBB HBD HBE1 HBG1 HBG2 HBZ NEUROD1 NKX2-6 OLIG1 OLIG2 PAX6 PTPRC
Column: mmc3.xlsx-mmc3-ensembl; mmc3.xlsx-mmc3-external_gene_x
Caption: S3_double_negative_genes.csv

Genes (44): ACTA1 ACTC1 CDH1 CDH23 CDH3 CDH7 CDH8 CDHR1 CTNNA2 FZD9 GNA14 GNG3 GNG4 KREMEN2 MYCL MYCN MYH2 NKD1 PCDH1 PCDH11X PCDH8 PCDHA10 PCDHA11 PCDHA12 PCDHA2 PCDHA4 PCDHA7 PCDHAC1 PCDHAC2 PCDHB12 PCDHB13 PCDHB15 PCDHB16 PCDHB4 PCDHB5 PCDHB9 PLCB2 PRKCB PRKCG PRKCH PRKCQ SDK1 SFRP5 TLE2
Column: mmc14.csv--genes; mmc14.csv--ensembl; mmc14.csv--external_gene_x
Caption: S14_wnt_activatome.csv

Genes (520): ACRBP ACSL1 ACTA1 ACTC1 ACTN2 ADAM10 ADAM8 ADCY1 ADD1 ADGRB1 AFG3L2 AKIP1 ALCAM AMIGO1 ANK2 ANK3 ANOS1 ANTXR1 ANXA1 ANXA7 APBB1 APOE AR ARHGAP18 ARHGAP4 ARHGAP44 ARHGDIA ARHGEF26 ARK2C ARPIN ARTN ASXL1 ATL1 ATP10A ATP7A ATP8A2 AURKA AUTS2 AXL B3GNT2 B4GALT5 B4GALT6 BAIAP2 BAMBI BCL11A BCL11B BCL2 BCL6 BDNF BMP7 BMPR2 BOC BRWD3 BTBD3 C1GALT1C1 C1QBP CACNG7 CAMK2A CAMSAP1 CAP2 CAPN3 CAPRIN2 CARMIL1 CASP3 CCL2 CCN3 CD44 CDC42EP1 CDC42EP2 CDC42EP3 CDC42EP4 CDC42EP5 CDH1 CDH11 CDH13 CDH26 CDH3 CDH6 CDH7 CDH8 CDHR1 CDKL3 CELSR2 CELSR3 CFL2 CFLAR CHN1 CHODL CHRNA3 CHRNA7 CIB1 CLDN3 CLU CNMD CNTN4 CNTNAP1 CNTNAP2 COBL COL12A1 COL14A1 COL23A1 COL25A1 COL6A1 COL6A2 COL6A3 COL7A1 CORO1A CORO1B CORO1C CPNE9 CRABP2 CRPPA CSRP1 CSRP2 CTNNA2 CTNND2 CTTN CUL7 CUX2 CXCL12 CYFIP2 DBNL DCC DCLK1 DCX DDR1 DISC1 DKK1 DLC1 DMTN DOCK10 DOCK5 DOCK7 DOK1 DOK5 DPYSL4 DPYSL5 EBP ECT2 EFNA2 EFNA3 EGFLAM EGFR EMB EMX1 ENAH ENPP2 EPB41 EPB41L5 EPHA1 EPHA4 EPHA5 EPHA6 EPHA8 EPHB1 EPHB3 EPS8 ERBB2 ERCC2 EXT1 FBLN1 FBXO31 FBXO45 FEZ2 FEZF1 FGD3 FGD5 FGF13 FGF8 FGFR2 FHOD3 FITM2 FLNB FLRT2 FLRT3 FN1 FOXB1 FOXD1 FRMD6 FRY FSTL4 FZD3 GAS7 GBP1 GBP3 GBX2 GDF7 GDNF GFRA2 GK GOLGA4 GPAT2 GPAT3 GPC1 GPM6A GPRASP3 GRB10 GRB7 GREM1 GRHL2 GRIN1 GRIP1 HECW2 HEG1 HES1 HEXB HGF HPN HRH2 HSP90AA1 HSP90AB1 ICAM1 IGSF9 IL7R ILK ISL1 ISL2 ITGA1 ITGA4 ITGA7 ITGA8 ITGAV ITGB1 ITGB1BP1 ITGB3 ITPKA ITSN2 KDR KEL KIF14 KIF20B KIF5A KIF5C KIRREL3 KLF2 KNDC1 KRT8 L1CAM LAMA1 LAMA2 LAMB1 LAMB2 LAMB3 LAMB4 LAMC1 LAMC2 LAMC3 LHX4 LHX9 LIMS2 LINGO1 LIPA LMOD1 LPAR1 LPIN1 LPIN2 LPIN3 LRP1 LRP10 LRP2 LRP8 LRRK2 LYPLA2 LZTS1 LZTS3 MAP1A MAP1S MAP6 MAPK3 MAPK8IP2 MARK2 MATN3 MATN4 MEF2C MEGF9 MERTK MET METRN METTL3 MGAT1 MGAT2 MICALL2 MSN MST1 MSX1 MYADM MYBPC2 MYO7A MYPN NBEAL2 NCAM1 NDEL1 NDN NDUFS6 NEB NEBL NECTIN1 NECTIN2 NEDD4L NEFH NEK3 NEO1 NEXN NFATC4 NFIB NGEF NGF NIBAN2 NIN NODAL NOTCH1 NR4A2 NR4A3 NRG1 NRK NRN1 NRN1L NRP1 NRP2 NRTN NRXN1 NRXN3 NTF3 NTN4 NTNG1 NTNG2 NTRK2 NTRK3 NUMBL NYAP1 OLFM1 OMG P2RX7 P2RY1 PACSIN1 PALLD PALM PARD6B PARVA PARVB PDGFRA PDGFRB PDLIM7 PEAK1 PGM5 PICALM PID1 PIK3CA PIK3CB PIK3R1 PLA2G3 PLAA PLOD3 PLPPR4 PLXNA2 PLXNA3 PLXNB2 PLXNB3 PLXND1 PMP22 POLD4 POLG2 POPDC1 POSTN PPP1R9A PRDM14 PREX2 PRKACA PRKCA PRKCQ PRKCZ PRPF40A PTEN PTK2B PTPN6 PTPRD PTPRM PTPRZ1 PXN RAB25 RAB8A RAC2 RAP1GAP RASAL1 RB1 RBFOX2 RCC2 RGMA RHOB RHOBTB3 RHOC RHOF RHOG RHOH RHOJ RHOQ RHOU RHOV RILPL1 RILPL2 RIMS2 RND1 RND2 RND3 RNF6 ROBO3 ROBO4 RP2 RTN4 RUFY3 S100A10 S100A13 S100A6 SCARA3 SCN1B SEMA3B SEMA3C SEMA3D SEMA3E SEMA3G SEMA4C SEMA4D SEMA4F SEMA5A SEMA6B SEMA7A SGK1 SH3KBP1 SHANK1 SHANK2 SHOX2 SHROOM1 SIAH1 SIDT2 SKIL SLC1A3 SLIRP SLIT1 SLIT2 SLIT3 SLITRK3 SLITRK4 SLITRK5 SLITRK6 SMO SNX1 SPARC SPINT2 SPTB SPTBN2 SPTBN5 SRGAP2 SS18L1 SS18L2 SSBP1 SSH1 SSH2 ST14 STC1 STK26 STMN1 STRIP2 SYNE3 SYT1 SYT17 SYT2 SYT4 SZT2 TACSTD2 TBC1D20 TCAP TCTN1 TEK TENM4 TEP1 TFCP2L1 THY1 TMEM108 TMF1 TMOD2 TMOD3 TNNT1 TNNT2 TOP2B TRAK2 TRIO TRIOBP TRPV2 TTC8 TTF1 TUBB2B TYRO3 UGT8 ULK2 UNC13A UNC13D UNC5A UNC5B UNC5C UNC5D USP9X VAMP3 VANGL2 VDR VIL1 VIT VSIG1 VWA1 VWA2 WASHC2C WEE1 WNT5A XK YWHAH ZEB2 ZMYM2 ZNF365 ZSWIM4 ZSWIM5 ZSWIM8
Column: mmc18.csv--ensembl
Caption: S18_genes_cell_morphoglogy_toBreprogrammed.csv

Genes (520): ACRBP ACSL1 ACTA1 ACTC1 ACTN2 ADAM10 ADAM8 ADCY1 ADD1 ADGRB1 AFG3L2 AKIP1 ALCAM AMIGO1 ANK2 ANK3 ANOS1 ANTXR1 ANXA1 ANXA7 APBB1 APOE AR ARHGAP18 ARHGAP4 ARHGAP44 ARHGDIA ARHGEF26 ARK2C ARPIN ARTN ASXL1 ATL1 ATP10A ATP7A ATP8A2 AURKA AUTS2 AXL B3GNT2 B4GALT5 B4GALT6 BAIAP2 BAMBI BCL11A BCL11B BCL2 BCL6 BDNF BMP7 BMPR2 BOC BRWD3 BTBD3 C1GALT1C1 C1QBP CACNG7 CAMK2A CAMSAP1 CAP2 CAPN3 CAPRIN2 CARMIL1 CASP3 CCL2 CD44 CDC42EP1 CDC42EP2 CDC42EP3 CDC42EP4 CDC42EP5 CDH1 CDH11 CDH13 CDH26 CDH3 CDH6 CDH7 CDH8 CDHR1 CDKL3 CELSR2 CELSR3 CFL2 CFLAR CHN1 CHODL CHRNA3 CHRNA7 CIB1 CLDN3 CLU CNMD CNTN4 CNTNAP1 CNTNAP2 COBL COL12A1 COL14A1 COL23A1 COL25A1 COL6A1 COL6A2 COL6A3 COL7A1 CORO1A CORO1B CORO1C CPNE9 CRABP2 CRPPA CSRP1 CSRP2 CTNNA2 CTNND2 CTTN CUL7 CUX2 CXCL12 CYFIP2 DBNL DCC DCLK1 DCX DDR1 DISC1 DKK1 DLC1 DMTN DOCK10 DOCK5 DOCK7 DOK1 DOK5 DPYSL4 DPYSL5 EBP ECT2 EFNA2 EFNA3 EGFLAM EGFR EMB EMX1 ENAH ENPP2 EPB41 EPB41L5 EPHA1 EPHA4 EPHA5 EPHA6 EPHA8 EPHB1 EPHB3 EPS8 ERBB2 ERCC2 EXT1 FBLN1 FBXO31 FBXO45 FEZ2 FEZF1 FGD3 FGD5 FGF13 FGF8 FGFR2 FHOD3 FITM2 FLNB FLRT2 FLRT3 FN1 FOXB1 FOXD1 FRMD6 FRY FSTL4 FZD3 GAS7 GBP1 GBP3 GBX2 GDF7 GDNF GFRA2 GK GOLGA4 GPAT2 GPAT3 GPC1 GPM6A GPRASP3 GRB10 GRB7 GREM1 GRHL2 GRIN1 GRIP1 HECW2 HEG1 HES1 HEXB HGF HPN HRH2 HSP90AA1 HSP90AB1 ICAM1 IGSF9 IL7R ILK ISL1 ISL2 ITGA1 ITGA4 ITGA7 ITGA8 ITGAV ITGB1 ITGB1BP1 ITGB3 ITPKA ITSN2 KDR KEL KIF14 KIF20B KIF5A KIF5C KIRREL3 KLF2 KNDC1 KRT8 L1CAM LAMA1 LAMA2 LAMB1 LAMB2 LAMB3 LAMB4 LAMC1 LAMC2 LAMC3 LHX4 LHX9 LIMS2 LINGO1 LIPA LMOD1 LPAR1 LPIN1 LPIN2 LPIN3 LRP1 LRP10 LRP2 LRP8 LRRK2 LYPLA2 LZTS1 LZTS3 MAP1A MAP1S MAP6 MAPK3 MAPK8IP2 MARK2 MATN3 MATN4 MEF2C MEGF9 MERTK MET METRN METTL3 MGAT1 MGAT2 MICALL2 MSN MST1 MSX1 MYADM MYBPC2 MYO7A MYPN NBEAL2 NBL1 NCAM1 NDEL1 NDN NDUFS6 NEB NEBL NECTIN1 NECTIN2 NEDD4L NEFH NEK3 NEO1 NEXN NFATC4 NFIB NGEF NGF NIBAN2 NIN NODAL NOTCH1 NR4A2 NR4A3 NRG1 NRK NRN1 NRN1L NRP1 NRP2 NRTN NRXN1 NRXN3 NTF3 NTN4 NTNG1 NTNG2 NTRK2 NTRK3 NUMBL NYAP1 OLFM1 OMG P2RX7 P2RY1 PACSIN1 PALLD PALM PARD6B PARVA PARVB PDGFRA PDGFRB PDLIM7 PEAK1 PGM5 PICALM PID1 PIK3CA PIK3CB PIK3R1 PLA2G3 PLAA PLOD3 PLPPR4 PLXNA2 PLXNA3 PLXNB2 PLXNB3 PLXND1 PMP22 POLD4 POLG2 POPDC1 POSTN PPP1R9A PRDM14 PREX2 PRKACA PRKCA PRKCQ PRKCZ PRPF40A PTEN PTK2B PTPN6 PTPRD PTPRM PTPRZ1 PXN RAB25 RAB8A RAC2 RAP1GAP RASAL1 RB1 RBFOX2 RCC2 RGMA RHOB RHOBTB3 RHOC RHOF RHOG RHOH RHOJ RHOQ RHOU RHOV RILPL1 RILPL2 RIMS2 RND1 RND2 RND3 RNF6 ROBO3 ROBO4 RP2 RTN4 RUFY3 S100A10 S100A13 S100A6 SCARA3 SCN1B SEMA3B SEMA3C SEMA3D SEMA3E SEMA3G SEMA4C SEMA4D SEMA4F SEMA5A SEMA6B SEMA7A SGK1 SH3KBP1 SHANK1 SHANK2 SHOX2 SHROOM1 SIAH1 SIDT2 SKIL SLC1A3 SLIRP SLIT1 SLIT2 SLIT3 SLITRK3 SLITRK4 SLITRK5 SLITRK6 SMO SNX1 SPARC SPINT2 SPTB SPTBN2 SPTBN5 SRGAP2 SS18L1 SS18L2 SSBP1 SSH1 SSH2 ST14 STC1 STK26 STMN1 STRIP2 SYNE3 SYT1 SYT17 SYT2 SYT4 SZT2 TACSTD2 TBC1D20 TCAP TCTN1 TEK TENM4 TEP1 TFCP2L1 THY1 TMEM108 TMF1 TMOD2 TMOD3 TNNT1 TNNT2 TOP2B TRAK2 TRIO TRIOBP TRPV2 TTC8 TTF1 TUBB2B TYRO3 UGT8 ULK2 UNC13A UNC13D UNC5A UNC5B UNC5C UNC5D USP9X VAMP3 VANGL2 VDR VIL1 VIT VSIG1 VWA1 VWA2 WASHC2C WEE1 WNT5A XK YWHAH ZEB2 ZMYM2 ZNF365 ZSWIM4 ZSWIM5 ZSWIM8
Column: mmc18.csv--external_gene_x
Caption: S18_genes_cell_morphoglogy_toBreprogrammed.csv

Genes (56): CAMK2A CAPN3 CCN3 CDC42EP5 CDKL3 CRPPA DCC DKK1 DMTN EGFLAM EPHA5 EPHB3 FOXD1 GBP1 GBP3 GDF7 GDNF GPAT2 GPAT3 HGF IL7R ISL1 ISL2 ITGA8 ITGB3 ITPKA KIRREL3 KLF2 LAMB3 LAMB4 LHX9 LRRK2 MEF2C MSX1 MYPN NGF NR4A2 NR4A3 NRN1 NTF3 NTNG2 NTRK2 OMG P2RX7 PGM5 PMP22 RHOJ ROBO4 SHANK1 SHOX2 SLITRK6 SYNE3 VDR VIT ZEB2 ZNF365
Column: mmc19.csv--ensembl
Caption: S19_cell_morphology_erasome.csv

Genes (55): CAMK2A CAPN3 CDC42EP5 CDKL3 CRPPA DCC DKK1 DMTN EGFLAM EPHA5 EPHB3 FOXD1 GBP1 GBP3 GDF7 GDNF GPAT2 GPAT3 HGF IL7R ISL1 ISL2 ITGA8 ITGB3 ITPKA KIRREL3 KLF2 LAMB3 LAMB4 LHX9 LRRK2 MEF2C MSX1 MYPN NGF NR4A2 NR4A3 NRN1 NTF3 NTNG2 NTRK2 OMG P2RX7 PGM5 PMP22 RHOJ ROBO4 SHANK1 SHOX2 SLITRK6 SYNE3 VDR VIT ZEB2 ZNF365
Column: mmc19.csv--external_gene_x
Caption: S19_cell_morphology_erasome.csv

Genes (570): AARS1 ABCC8 ABCG4 ABHD12B ABLIM2 ACOT13 ACP1 ACRBP ADGRG5 ADSS2 AHCTF1 AJAP1 AKAP8L ALKBH2 AMH AMPH ANKRD13B ANO8 APLN APOBEC3D AQR ARHGAP11A ARHGAP26 ARHGEF4 ARL11 ARL6 ARL6IP6 ARTN ASPHD2 ATG4D ATXN7L1 AURKA AURKB B3GNT4 BDH1 BEST2 BEST4 BHLHA15 BHMT BLM BRICD5 BRSK1 C19orf85 C1orf74 C20orf96 C21orf58 C3orf52 C8orf88 CA13 CA7 CALML4 CAMK4 CAPRIN2 CARM1 CCDC110 CCDC12 CCDC144A CCDC163 CCDC169-SOHLH2 CCDC17 CCDC77 CCDC88B CCHCR1 CCZ1 CD101 CD247 CDC45 CDIP1 CDK5RAP1 CENPE CENPF CENPP CEP131 CEP152 CES3 CETN3 CFAP20DC CHCHD4 CHD1L CHORDC1 CHRM3 CHRNA3 CHST1 CHST11 CHTOP CIPC CLGN CLNS1A CLU CNIH4 CNOT1 CNR1 COA4 COL14A1 COL22A1 COP1 COX5A CPLX2 CPNE8 CPT1B CRIPTO3 CRY1 CWC22 CYP2J2 DARS2 DBF4B DCLRE1A DDX46 DDX51 DDX54 DENND2C DEPDC4 DGKB DGKZ DHX34 DIDO1 DKKL1 DLGAP2 DLK1 DMAC1 DMC1 DMKN DNAAF11 DNAH11 DNAJC12 DNAJC28 DNMT1 DOCK8 DPM1 DRC12 DROSHA DUS4L ECHDC3 ECI1 ECSIT ECT2 EEF2KMT EFL1 EGFL6 EIF2S3 EIF2S3B EIF3M EIF4E1B EIF4E2 EIF5A ELAC2 ELAVL1 EME1 EMG1 ENO1 ENO3 ENSA ENTR1 EPHA6 ERCC2 ERVW-1 EXPH5 F12 FA2H FAM124B FAM216A FAM227A FANCL FASTKD4 FERMT2 FOXL2 FOXL2NB FOXO6 FRMD5 GABRA1 GABRD GALNT9 GARNL3 GDPD1 GFY GLO1 GLRX5 GMCL1 GMEB1 GNL2 GOLGA6L9 GPR156 GRIN1 GRM8 GSG1 GSTM1 H2BC9 HAUS3 HAUS4 HAUS7 HCN1 HDDC2 HMGCS1 HMMR HNRNPH1 HNRNPL HOOK2 HPCAL4 HS6ST3 HSD17B10 HSD17B4 HSDL1 HSH2D HSPA8 HSPBP1 HTR2C IL17RB ILDR1 IMPDH2 ING1 INTU IRX4 IWS1 JAKMIP1 JPT1 JSRP1 KARS1 KATNAL2 KCNH6 KCNJ12 KCNK1 KCNK10 KCP KDM4A KDM7A KEL KIAA0040 KIAA0319 KIF12 KIF15 KIF17 KIF23 KIF3C KIFC1 KIN KLHDC9 KLK1 KLK7 KNDC1 KPNB1 KRABD5 KRI1 KYAT1 L3MBTL4 LARS2 LCN10 LDLRAD4 LGI4 LHX6 LINGO2 LIPT1 LMNB2 LNP1 LOC102724023 LOC102724159 LOC122513141 LOC124903372 LOC400499 LSM12 LUZP2 LYPD6 LYPLA2 MAGEE1 MAP1S MAPK6 MAPK8IP2 MARK2 ME2 MED14 METTL27 METTL3 METTL5 METTL8 MIPOL1 MLLT11 MRM1 MRPL32 MRPL39 MRPL44 MRPL48 MRPS2 MTA1 MTERF3 MTG1 MTMR7 MTOR MTX3 MUC16 MYLIP MYO18B MYRFL NARS2 NAV2 NCAPD2 NCAPD3 NCAPG NCBP1 NCBP2AS2 NDUFAF7 NDUFB9 NEB NECTIN2 NEFH NEK3 NELFA NINL NME4 NMNAT3 NOC2L NONO NPHS1 NPIPB11 NPIPB12 NPIPB13 NPTX2 NTAQ1 NUDT21 NUFIP2 NUP188 NUSAP1 NUTM1 NYAP1 ODAD3 OLA1 OPTC OR52A1 ORC1 OSBP2 OSBPL10 OTOG OTUB2 P2RX2 PABPC1 PABPN1 PACC1 PADI3 PAK4 PAQR4 PARP2 PCBP3 PCDHA2 PCDHA7 PCDHB4 PCDHB9 PCSK1N PDCD10 PDE4C PDS5B PES1 PFDN6 PGAP2 PHB2 PHF7 PHYHIP PIAS2 PIAS4 PIGU PIH1D1 PIK3AP1 PIK3CB PJA1 PKIB PKP4 PLK1 PLK4 PNRC2 POLA2 POLG2 POLR1D POLR2F POLR2I POU2AF3 PPIG PPP1R13L PPP1R1C PPP2R2A PRELID1 PRKAR2B PRKCI PRLR PRORP PRR19 PSMA3 PSMA4 PSMD7 PTCD3 PTGES2 PTGR2 PTPN12 PTPN2 PTPRT PWWP3B PXYLP1 PYCR1 PYM1 QRSL1 QSOX2 R3HDM1 RAB20 RAB8A RABL6 RASGRP1 RASSF7 RBM25 RBPMS RELL2 RETREG1 RFC1 RFX3 RFXAP RGL3 RGPD1 RGPD2 RGS14 RGS7BP RHNO1 RIOK1 RNASEH2B RNF220 RNF8 RPAP1 RPL22 RPP21 RPP38 RPS10-NUDT3 RPS6KA6 RRM2 RSKR RTBDN RTRAF RUMY1 S1PR5 SAFB SAMD13 SAPCD1 SARS2 SATL1 SDHAF4 SELENOW SEMA3F SERPINI1 SF3A1 SF3A2 SGO2 SHE SHMT2 SHPK SIGIRR SIX3 SLC10A4 SLC12A5 SLC13A5 SLC16A12 SLC16A14 SLC17A7 SLC25A48 SLC27A5 SLC29A4 SLC45A4 SLTM SNRNP70 SNRPC SNURF SNX22 SNX5 SOHLH2 SORCS3 SPATA24 SPATC1L SPINK5 SPNS2 SPTBN5 SRGAP3 SRPK1 SS18L1 SSBP3 ST8SIA1 STAB1 STMN1 STMN3 STRN4 STUM SVOPL SYAP1 TAF15 TBC1D1 TBCA TBCE TCAP TDRD5 TFAP4 TIGD4 TIMM17B TM7SF2 TMEFF2 TMEM102 TMEM131L TMEM132B TMEM151A TMEM253 TMEM266 TMEM64 TNPO3 TOP2B TOP6BL TOPBP1 TPH2 TPPP TRA2A TRDMT1 TRIM33 TRIM65 TRMT5 TRPC4 TSLIG3B TTC22 TTC27 TTLL6 TUBB TYSND1 UBALD1 UBE2C UBE2D1 UBE2I UBE2O UCHL5 UNC5C UPRT UQCC3 UQCRH USH1C USP31 USP45 USP7 VAPB VPS72 VSIG1 VSIG10L WDFY2 WDR53 WDR59 WWC2 WWP1 XKR5 XPO1 XRCC3 YARS1 YBX1 YBX3 ZC3H8 ZDHHC11 ZDHHC19 ZFP42 ZFP62 ZMAT1 ZNF143 ZNF155 ZNF177 ZNF300 ZNF397 ZNF569 ZNF577 ZNF684 ZNF691 ZNF782 ZNF860 ZNF891 ZNF91 ZRANB3 ZUP1
Column: mmc24.csv--ensembl
Caption: Table S24.csv

Genes (566): AARS1 ABCC8 ABCG4 ABHD12B ABLIM2 ACOT13 ACP1 ACRBP ADGRG5 ADSS2 AHCTF1 AJAP1 AKAP8L ALKBH2 AMH AMPH ANKRD13B ANO8 APLN APOBEC3D AQR ARHGAP11A ARHGAP26 ARHGEF4 ARL6IP6 ARTN ASPHD2 ATG4D ATXN7L1 AURKA AURKB B3GNT4 BDH1 BEST2 BEST4 BHLHA15 BHMT BLM BRICD5 BRSK1 C19orf85 C1orf74 C20orf96 C21orf58 C3orf52 C8orf88 CA13 CA7 CALML4 CAMK4 CAPRIN2 CARM1 CCDC110 CCDC12 CCDC144A CCDC163 CCDC169-SOHLH2 CCDC17 CCDC77 CCDC88B CCHCR1 CCZ1 CD101 CD247 CDC45 CDIP1 CDK5RAP1 CENPE CENPF CENPP CEP131 CEP152 CES3 CETN3 CFAP20DC CHCHD4 CHD1L CHORDC1 CHRM3 CHRNA3 CHST1 CHST11 CHTOP CIPC CLGN CLNS1A CLU CNIH4 CNOT1 CNR1 COA4 COL14A1 COL22A1 COX5A CPLX2 CPNE8 CPT1B CRIPTO3 CRY1 CWC22 CYP2J2 DARS2 DBF4B DCLRE1A DDX46 DDX51 DDX54 DENND2C DEPDC4 DGKB DGKZ DHX34 DIDO1 DKKL1 DLGAP2 DLK1 DMAC1 DMC1 DMKN DNAAF11 DNAH11 DNAJC12 DNAJC28 DNMT1 DOCK8 DPM1 DRC12 DROSHA DUS4L ECHDC3 ECI1 ECSIT ECT2 EEF2KMT EFL1 EGFL6 EIF2S3 EIF2S3B EIF3M EIF4E1B EIF4E2 EIF5A ELAC2 ELAVL1 EME1 EMG1 ENO1 ENO3 ENSA ENTR1 EPHA6 ERCC2 ERVW-1 EXPH5 F12 FA2H FAM124B FAM216A FAM227A FANCL FASTKD4 FERMT2 FOXL2 FOXL2NB FOXO6 FRMD5 GABRA1 GABRD GALNT9 GARNL3 GDPD1 GFY GLO1 GLRX5 GMCL1 GMEB1 GNL2 GOLGA6L9 GPR156 GRIN1 GRM8 GSG1 GSTM1 H2BC9 HAUS3 HAUS4 HAUS7 HCN1 HDDC2 HMGCS1 HMMR HNRNPH1 HNRNPL HOOK2 HPCAL4 HS6ST3 HSD17B10 HSD17B4 HSDL1 HSH2D HSPA8 HSPBP1 HTR2C IL17RB ILDR1 IMPDH2 ING1 INTU IRX4 IWS1 JAKMIP1 JPT1 JSRP1 KARS1 KATNAL2 KCNH6 KCNJ12 KCNK1 KCNK10 KCP KDM4A KDM7A KEL KIAA0040 KIAA0319 KIF12 KIF15 KIF17 KIF23 KIF3C KIFC1 KIN KLHDC9 KLK1 KLK7 KNDC1 KPNB1 KRABD5 KRI1 KYAT1 L3MBTL4 LARS2 LCN10 LDLRAD4 LGI4 LHX6 LINGO2 LIPT1 LMNB2 LNP1 LOC102724023 LUZP2 LYPD6 LYPLA2 MAGEE1 MAP1S MAPK6 MAPK8IP2 MARK2 ME2 MED14 MEF2B METTL27 METTL3 METTL5 METTL8 MIPOL1 MLLT11 MRM1 MRPL32 MRPL39 MRPL44 MRPL48 MRPS2 MSANTD3-TMEFF1 MT-ND2 MTA1 MTERF3 MTG1 MTMR7 MTOR MTX3 MUC16 MYLIP MYO18B MYRFL NARS2 NAV2 NCAPD2 NCAPD3 NCAPG NCBP1 NCBP2AS2 NDUFAF7 NDUFB9 NEB NECTIN2 NEFH NEK3 NELFA NINL NME4 NMNAT3 NOC2L NONO NPHS1 NPIPB11 NPIPB12 NPIPB13 NPIPB3 NPTX2 NTAQ1 NUDT21 NUFIP2 NUP188 NUSAP1 NUTM1 NYAP1 ODAD3 OLA1 OPTC OR52A1 ORC1 OSBP2 OSBPL10 OTOG OTUB2 P2RX2 PABPC1 PABPN1 PACC1 PADI3 PAK4 PAQR4 PARP2 PCBP3 PCDHA2 PCDHA7 PCDHB4 PCDHB9 PCSK1N PDCD10 PDE4C PDS5B PFDN6 PGAP2 PHB2 PHF7 PHYHIP PIAS2 PIAS4 PIGU PIH1D1 PIK3AP1 PIK3CB PJA1 PKIB PKP4 PLK1 PLK4 PNRC2 POLA2 POLG2 POLR1D POLR2F POLR2I POU2AF3 PPIG PPP1R13L PPP1R1C PPP2R2A PRELID1 PRKAR2B PRKCI PRLR PRORP PRR19 PRSS50 PSMA3 PSMA4 PSMD7 PTCD3 PTGES2 PTGR2 PTPN12 PTPN2 PTPRT PWWP3B PXYLP1 PYCR1 PYM1 QRSL1 QSOX2 R3HDM1 RAB20 RAB8A RABL6 RASGRP1 RASSF7 RBM25 RBPMS RELL2 RETREG1 RFC1 RFX3 RFXAP RGL3 RGPD1 RGPD2 RGS14 RGS7BP RHNO1 RIOK1 RNASEH2B RNF220 RNF8 RPAP1 RPL22 RPP21 RPP38 RPS10-NUDT3 RPS6KA6 RRM2 RSKR RTBDN RTRAF RUMY1 S1PR5 SAFB SAMD13 SAPCD1 SARS2 SATL1 SDHAF4 SELENOW SEMA3F SERPINI1 SF3A1 SF3A2 SGO2 SHE SHMT2 SHPK SIGIRR SIX3 SLC10A4 SLC12A5 SLC13A5 SLC16A12 SLC16A14 SLC17A7 SLC25A48 SLC27A5 SLC29A4 SLC45A4 SLTM SNRNP70 SNRPC SNURF SNX22 SNX5 SOHLH2 SORCS3 SPATA24 SPATC1L SPINK5 SPNS2 SPTBN5 SRGAP3 SRPK1 SS18L1 SSBP3 ST8SIA1 STAB1 STMN1 STMN3 STRN4 STUM SVOPL SYAP1 TAF15 TBC1D1 TBCA TBCE TCAP TDRD5 TFAP4 TIGD4 TIMM17B TM7SF2 TMEFF2 TMEM102 TMEM131L TMEM132B TMEM151A TMEM253 TMEM266 TMEM64 TNPO3 TOP2B TOP6BL TOPBP1 TPH2 TPPP TRA2A TRDMT1 TRIM33 TRIM65 TRMT5 TRPC4 TSLIG3B TTC22 TTC27 TTLL6 TUBB TYSND1 UBALD1 UBE2C UBE2D1 UBE2I UBE2O UCHL5 UNC5C UPRT UQCC3 UQCRH USH1C USP31 USP45 USP7 VAPB VPS72 VSIG1 VSIG10L WDFY2 WDR53 WDR59 WWC2 WWP1 XKR5 XPO1 XRCC3 YARS1 YBX1 YBX3 ZC3H8 ZDHHC11 ZDHHC19 ZFP42 ZFP62 ZMAT1 ZNF143 ZNF155 ZNF177 ZNF300 ZNF397 ZNF569 ZNF577 ZNF684 ZNF691 ZNF782 ZNF860 ZNF891 ZNF91 ZRANB3 ZUP1
Column: mmc24.csv--external_gene_x
Caption: Table S24.csv

Genes (26): CLDN6 COL26A1 CRIPTO CXADR DPPA2 DPPA4 FGF4 GDF3 HOOK1 L1TD1 LEFTY1 LEFTY2 LIN28A LIN28B LRRN1 NANOG NODAL POU5F1 PRDM14 PTPRZ1 SALL3 SOX2 TERT ZFP42 ZIC5 ZSCAN10
Column: mmc1.csv--external_gene_x
Caption: S1_pluripotency_genes.csv

Genes (138): ACTA1 ACTA2 ACTC1 ADSS2 ANKRD6 ARID1A ARRB1 ARRB2 AXIN1 AXIN2 BMPR1A CCND1 CDH1 CDH11 CDH13 CDH23 CDH3 CDH6 CDH7 CDH8 CDHR1 CELSR1 CELSR2 CELSR3 CHD1L CSNK2A1 CTNNA2 DCHS1 EDN1 FAT3 FRZB FSTL1 FZD1 FZD2 FZD3 FZD6 FZD9 GNA11 GNA14 GNB4 GNG10 GNG12 GNG2 GNG3 GNG4 GNG7 HDAC2 HELLS KREMEN1 KREMEN2 MAP3K7CL MYC MYCL MYCN MYH15 MYH2 NFATC2 NFATC4 NKD1 NLK PCDH1 PCDH11X PCDH18 PCDH19 PCDH7 PCDH8 PCDH9 PCDHA10 PCDHA11 PCDHA12 PCDHA2 PCDHA4 PCDHA7 PCDHAC1 PCDHAC2 PCDHB12 PCDHB13 PCDHB14 PCDHB15 PCDHB16 PCDHB2 PCDHB4 PCDHB5 PCDHB9 PCDHGA1 PCDHGA10 PCDHGA11 PCDHGA12 PCDHGA2 PCDHGA3 PCDHGA5 PCDHGA6 PCDHGA7 PCDHGA8 PCDHGB1 PCDHGB2 PCDHGB4 PCDHGB7 PCDHGC3 PCDHGC5 PLCB2 PPARD PPP2CA PPP2R5B PPP3CC PRKCA PRKCB PRKCE PRKCG PRKCH PRKCI PRKCQ PRKCZ PYGO1 SDK1 SFRP2 SFRP5 SIAH1 SMAD9 SMARCA2 SMARCA4 SMARCA5 SMARCC1 SMARCD1 SMARCD3 TCF3 TCF7L1 TCF7L2 TLE1 TLE2 TLE3 TLE4 TLE5 TP53 WNT2B WNT5A WNT5B WNT9A
Column: mmc13.csv--external_gene_x; mmc13.csv--ensembl
Caption: S13_wnt_reprogramome.csv

Paper: PMC7260443 (part 2 of 2)
